Source: Rummagene, which extracts columns of genes from supplementary tables. Genes are given as human symbols even where the study used another organism, and not in the table's order.

Genes (1872): AAK1, AANAT, AASDHPPT, ABAT, ABCB4, ABCD1, ABHD2, ABL1, ABLIM3, ABR, ACACA, ACACB, ACADL, ACADS, ACE2, ACER2, ACOT4, ACSL1, ACSL3, ACTA2, ACTN3, ACVR1, ACVR2B, ACVRL1, ADAM17, ADAM9, ADAMTS13, ADAMTS18, ADARB1, ADCY3, ADCY5, ADCY8, ADCYAP1, ADD1, ADD3, ADGRA2, ADGRL3, ADH4, ADIPOQ, ADK, ADM, ADM2, ADORA1, ADORA2B, ADRA1A, ADRA2A, ADRA2B, ADRB2, ADRB3, AGK, AGO4, AGPAT2, AGT, AGTR2, AHCTF1, AHCY, AHSA1, AIDA, AIPL1, AKAP13, AKAP5, AKIRIN1, AKR1B1, AKR1C4, AKT1, AKT2, ALDH18A1, ALDH1A2, ALDH1A3, ALDOA, ALG10B, ALOX12, ALOX15, ALYREF, AMBRA1, AMIGO2, AMTN, ANGPT1, ANK2, ANK3, ANKRD1, ANKRD54, ANKRD6, ANXA1, ANXA13, ANXA2, ANXA3, AP1G1, AP1S1, AP2B1, AP3B2, AP4M1, APCS, APLF, APOA1, APOA2, APOA4, APOBEC3F, APOBR, APOC2, APOC3, APOE, APP, APPL2, AQP11, AR, ARCN1, AREG, ARFGAP1, ARG1, ARG2, ARHGAP35, ARHGAP44, ARHGAP6, ARHGEF5, ARL6, ARL6IP1, ARL6IP5, ARL8A, ARPP19, ARRB1, ARRB2, ASCL1, ASF1A, ASIC3, ASIC4, ASTL, ATAD1, ATAD5, ATF6, ATG2B, ATG5, ATG7, ATM, ATMIN, ATOH8, ATP1A1, ATP1A2, ATP1A4, ATP1B1, ATP1B3, ATP2A2, ATP5F1A, ATP5F1C, ATP5IF1, ATP5ME, ATP5PD, ATP5PF, ATP6AP1, ATP6V0D1, ATP6V0D2, ATP6V0E2, ATP6V1B2, ATP6V1C1, ATP7A, ATP8A1, ATR, ATXN1, ATXN2L, AURKA, AUTS2, AVPR1B, AXIN1, AXIN2, AZGP1, B3GNT2, B4GALNT2, B4GALT1, BABAM1, BACE1, BAD, BAG4, BAG5, BAG6, BAK1, BASP1, BAX, BAZ1A, BBS2, BBS4, BBS5, BCAS3, BCL10, BCL11A, BCL2, BECN1, BGN, BICD1, BIK, BIN3, BIRC5, BLMH, BMAL1, BMERB1, BMF, BMP1, BMP2, BMP4, BMP5, BMP6, BMP8B, BMPER, BMPR1A, BNIP3, BNIP3L, BOP1, BRCA1, BRINP2, BST2, BTBD9, BTC, BTG1, BTLA, BTNL3, BTRC, BUB1B, C1GALT1, C1QBP, C1QC, C1QTNF1, C1QTNF3, C1QTNF4, C21orf91, C3, CA6, CACNA1C, CACNA2D1, CACNB3, CACNB4, CACNG3, CACNG8, CAD, CALB2, CALCA, CALM1, CALM3, CAMK2A, CAMK4, CAMKK2, CAMSAP3, CAND1, CAPN10, CAPN3, CAPRIN2, CARD10, CARNMT1, CASP2, CASP3, CASP8, CAST, CASTOR2, CATSPER1, CATSPERB, CAV1, CBL, CCDC125, CCL13, CCL2, CCL21, CCL22, CCL26, CCL5, CCM2L, CCNE1, CCNYL1, CCR1, CCR7, CCT2, CCT8, CD14, CD1B, CD200, CD200R1, CD226, CD34, CD36, CD38, CD3D, CD4, CD40, CD46, CD74, CDA, CDADC1, CDC37, CDC42EP3, CDC42EP5, CDC7, CDH1, CDH23, CDK1, CDK10, CDK5, CDK5RAP2, CDK6, CDK8, CDKN1A, CDKN1B, CDKN1C, CDON, CDX4, CDY2B, CEACAM5, CEBPA, CEBPB, CEBPD, CEBPE, CELF1, CELF3, CELF4, CENPF, CENPS, CEP152, CEP290, CEP43, CETN1, CFTR, CGAS, CGB3, CHCHD10, CHCHD4, CHDH, CHEK2, CHERP, CHGA, CHL1, CHMP2A, CHMP4C, CHMP5, CHMP6, CHN1, CHODL, CHP2, CHRM1, CHRM2, CHRM4, CHRNA4, CHRNA5, CHRNB2, CHRNB4, CHST12, CHSY1, CIB1, CIT, CITED1, CITED2, CLASP1, CLCN1, CLDN19, CLEC14A, CLIC1, CLIC2, CLIP3, CLN3, CMKLR1, CNGA1, CNKSR2, CNOT6L, CNR1, CNTNAP4, COG4, COL16A1, COL1A1, COL26A1, COL27A1, COL3A1, COL6A3, COL7A1, COL8A1, COLEC10, COMMD9, COMP, COPS5, COQ10A, COQ8B, CORO1A, COX15, COX4I1, COXFA4, CPEB2, CPN2, CPSF1, CPSF2, CPSF3, CPT1B, CRB2, CREB1, CREB3L1, CREBBP, CRH, CRHR1, CRIP1, CRIPTO, CRISP1, CRK, CRKL, CROT, CRP, CRY1, CRYAA, CRYBB2, CSF1, CSF1R, CSH1, CSK, CSNK1D, CSNK2A1, CSNK2A2, CSPG5, CST3, CSTF3, CT45A2, CTH, CTHRC1, CTLA4, CTNNB1, CTNNBL1, CTPS1, CTR9, CTSH, CTSK, CTSS, CTSV, CTTN, CUL4B, CUX1, CX3CR1, CXADR, CXCL11, CXCL12, CXCL13, CXCL9, CXCR1, CYB5R3, CYBB, CYFIP1, CYLD, CYP11A1, CYP1A1, CYP1A2, CYP1B1, CYP26A1, CYP27A1, CYP2C8, CYP2J2, CYP4F12, DAB2, DAB2IP, DAG1, DAND5, DAO, DAPK3, DAXX, DAZ3, DAZAP1, DBF4B, DBN1, DCBLD2, DCC, DCHS1, DCPS, DCT, DDAH1, DDB1, DDIT3, DDT, DDX1, DDX11, DDX28, DDX3X, DDX41, DDX5, DEAF1, DECR1, DEF8, DEFA5, DEFB4A, DFFA, DGAT1, DHFR, DHX36, DHX9, DIO3, DIS3L, DKK1, DKKL1, DLG1, DLG4, DLG5, DLL1, DLL3, DLL4, DMAP1, DMC1, DMD, DMGDH, DMTN, DNAAF4, DNAH3, DNAJB2, DNAJC15, DNM3, DNPH1, DOCK2, DOCK3, DOCK8, DPP4, DRD2, DRD3, DRG1, DSCAM, DSPP, DSTN, DTD2, DUSP1, DUSP10, DUSP19, DUSP22, DUSP7, DVL1, DVL3, DYNC1H1, DYRK1A, E2F1, EBP, ECE1, ECM1, ECT2, EDN1, EDN2, EDNRB, EEF1D, EFNA3, EFNA5, EFNB1, EFNB3, EFS, EGFL6, EGLN2, EGR2, EGR3, EIF2A, EIF2B1, EIF2B5, EIF2S1, EIF3L, EIF4G1, EIF5AL1, ELANE, ELN, ELOA2, ELOVL5, ELOVL6, EMB, EMX1, ENG, ENHO, ENO4, ENOX2, ENPEP, ENPP1, ENPP3, ENPP6, ENSA, ENTPD1, ENTR1, ENY2, EP300, EPHA3, EPHA4, EPHA7, EPHA8, EPHB4, EPM2AIP1, EPO, EPPIN, EPRS1, ERBB3, ERBB4, ERC1, ERCC1, ERCC2, ERCC6, ERCC8, EREG, ERFE, ERN2, ERP27, ESCO1, ESPL1, ESR1, ESRRA, ESRRG, ETFDH, EXOC2, EXOC4, EXOC5, EXOSC2, EXOSC8, EYA2, EZH2, F2, F2RL1, F2RL2, FABP1, FABP4, FAM9C, FAR1, FASLG, FBH1, FBLN1, FBXO5, FBXO7, FBXW4, FBXW8, FCRL3, FDX1, FEM1B, FER, FERMT1, FGA, FGD5, FGF10, FGF12, FGF13, FGF21, FGF22, FGF3, FGF4, FGF7, FGF8, FGFR1, FGFR2, FGFR3, FGFR4, FICD, FKBP1A, FKBP1B, FLNA, FLRT1, FLT1, FMR1, FNDC3A, FOLR1, FOS, FOSB, FOXC1, FOXJ1, FOXO1, FOXO3, FOXP3, FPR2, FRMD3, FRS2, FSTL3, FTMT, FUT6, FUT9, FYN, FZD1, FZD10, FZD5, G6PD, GAA, GABARAP, GABRD, GABRG1, GABRR1, GADD45A, GALT, GAS6, GATA3, GBA1, GBP2, GBP5, GBX2, GCG, GCNT2, GDF11, GDF2, GDF5, GDF6, GDF9, GDNF, GGT5, GHR, GHRL, GHSR, GIGYF2, GIMAP7, GJA5, GLI2, GLI3, GLIPR1, GLMN, GLO1, GLUL, GNAI2, GNAQ, GNAS, GNAZ, GNB5, GNGT2, GORASP1, GPC3, GPC4, GPD2, GPER1, GPI, GPR15LG, GPR183, GPR37, GPR37L1, GPX1, GRB14, GRB2, GRB7, GREM1, GRHL2, GRID2, GRIK3, GRIK5, GRIN1, GRINA, GRK2, GRK4, GRM5, GRN, GSDME, GSK3A, GSK3B, GSN, GSTA1, GSTM1, GSTM2, GTF2H2, GTF2I, GTF3C5, GYG2, H1-0, H1-2, H1-4, H1-6, H2AX, H2BC1, H2BC21, H3-3B, H3C14, H4C13, H4C4, H4C6, H4C9, HACD2, HAND2, HAUS1, HAX1, HCN1, HCRTR2, HDAC1, HDAC2, HDAC8, HEATR5A, HEATR5B, HEATR9, HECW2, HELB, HEPACAM2, HERPUD1, HES1, HES5, HEXIM2, HEY1, HEY2, HFE, HFM1, HHLA2, HIBCH, HIC1, HIF1A, HIGD1A, HJV, HK2, HLA-B, HLA-C, HLA-E, HLX, HMGB1, HMGB2, HMGCR, HMOX1, HNF1B, HNF4A, HNMT, HNRNPA1, HNRNPA3, HNRNPU, HOMER1, HORMAD1, HOXA11, HOXA5, HOXA9, HOXB13, HOXC4, HPGDS, HPN, HPR, HRH3, HSF1, HSP90AA1, HSP90AB1, HSPA14, HSPA1A, HSPA4, HSPA5, HSPBP1, HTN3, HTR1B, HTR2A, HTR7, HTRA2, HTT, HUS1B, HYAL3, ICAM1, ID1, ID2, ID4, IDO1, IFI27, IFI44L, IFITM2, IFNA13, IFNA21, IFNA8, IFNB1, IFNG, IFNL2, IFNW1, IFT57, IFT80, IFT88, IGF1, IGF1R, IGF2, IGF2BP2, IGF2BP3, IGF2R, IGFBP3, IGHMBP2, IHH, IKZF3, IL10, IL12A, IL12RB1, IL13, IL17F, IL18, IL18R1, IL1B, IL1RAP, IL2, IL20, IL21, IL23A, IL33, IL36RN, IL4, IL4R, IL6, IL6R, IL6ST, IL7R, IL9, ILK, IMPDH1, INCA1, INCENP, INHA, INHBA, INPP5D, INPP5K, INS, INSIG2, INSR, INTS13, IP6K1, IP6K2, IPO7, IQGAP1, IQGAP2, IRAK1, IREB2, IRF3, IRS1, IRS2, ISL1, ITGA2, ITGA5, ITGAV, ITGAX, ITGB2, ITGB3BP, JADE2, JARID2, JKAMP, JMY, JOSD2, JUN, JUP, KASH5, KAT2A, KAT5, KCNA1, KCNA2, KCNA5, KCNE1, KCNE4, KCNE5, KCNG3, KCNJ11, KCNJ12, KCNJ2, KCNJ3, KCNJ5, KCNK2, KDELR2, KDF1, KDM1A, KDM3A, KDM4A, KDM4D, KDM5B, KDR, KHSRP, KIF17, KIF18A, KIF4A, KIF5B, KIR2DL4, KISS1, KIT, KITLG, KLC1, KLF15, KLF4, KLHL41, KLK13, KLK8, KLRK1, KMO, KMT2D, KPNB1, KRAS, KRT25, KRT3, KRT80, LAMB1, LAMB2, LAMTOR5, LARP1, LARS1, LCA5L, LCAT, LCMT1, LCMT2, LDB1, LEMD2, LEP, LGALS14, LGALS9, LGI4, LHX3, LIF, LILRB1, LILRB2, LILRB4, LIMCH1, LIME1, LMO4, LMOD2, LMOD3, LMTK2, LOC102724971, LPAR1, LPAR4, LRIG1, LRIG2, LRP1, LRP2, LRRC32, LRRC38, LRRK2, LRSAM1, LUM, LY9, LY96, LYAR, LYN, MAD1L1, MAD2L2, MADCAM1, MAEA, MAGED2, MAGI2, MAGOH, MAIP1, MAN1A2, MAN2B2, MAP1LC3A, MAP2, MAP2K6, MAP2K7, MAP3K3, MAP3K7, MAP4K4, MAP4K5, MAPK1, MAPK3, MAPK8IP3, MAPK9, MAPT, MATN2, MAVS, MBD3, MBD5, MCF2, MCOLN3, MDFI, MDFIC, MDM2, MDN1, MEAK7, MED1, MED12, MEF2A, MEF2C, MEGF8, MEIS2, MEN1, MESP1, MET, METTL15, MFAP2, MFN1, MLH1, MLH3, MLKL, MLYCD, MMP12, MMP23B, MMP28, MMP8, MMP9, MNAT1, MOCS3, MPL, MPP7, MRAP2, MRPL13, MRPL35, MRPL50, MRPL58, MRPS30, MSH2, MSH6, MSS51, MT-ND1, MTA2, MTOR, MTPN, MUC1, MUC4, MVD, MX1, MYC, MYF6, MYH7, MYH9, MYL6B, MYO18A, MYO5A, MYOC, MYOCD, MYOG, MYOM3, MYPN, N4BP2L2, NARS2, NBR1, NCBP1, NCK2, NCKAP1, NCKAP1L, NCOA2, NDE1, NDRG1, NDRG4, NDUFB8, NDUFS5, NECAB3, NEDD4, NEFL, NELFE, NELL1, NET1, NEUROD1, NEUROG1, NF1, NF2, NFAM1, NFASC, NFATC4, NFE2L2, NFKB1, NFKBIA, NFKBID, NFKBIZ, NFYB, NGF, NHP2, NIN, NKAIN2, NKX2-1, NKX2-6, NKX3-2, NKX6-1, NKX6-2, NLE1, NLGN1, NLGN2, NLGN3, NLRP12, NLRP2B, NLRP7, NME1, NMI, NMNAT2, NNT, NOD1, NODAL, NOG, NONO, NOP53, NOS1, NOS1AP, NOS2, NOS3, NOTCH1, NOX3, NOX4, NOXO1, NPAS4, NPFF, NPFFR2, NPHP3, NPHP4, NPM2, NPNT, NPPA, NPR2, NPY1R, NQO1, NR1D1, NR1H4, NR4A3, NRG1, NRP1, NRTN, NSMCE1, NSMCE2, NTRK2, NTRK3, NTSR1, NUDT15, NUMB, NUP133, NUP188, NUP210, NUP62, NUP98, NUPR1, NUS1, OBSL1, OLFM1, ONECUT1, OPHN1, OPN1MW, OPRK1, OR10H4, OR14C36, OR51A7, OR51E2, OR52B4, OR56A1, OR56A5, OSBPL11, OSCAR, OTUD4, OTX2, OXA1L, OXSR1, P2RX1, P2RX2, P2RX3, P2RX4, P2RX7, P2RY1, P2RY12, PABPC1, PADI2, PADI4, PAFAH1B1, PAK1, PAK1IP1, PAK3, PAK4, PANK2, PAOX, PAQR7, PARVA, PASK, PAX1, PAX2, PAX7, PAXIP1, PBLD, PC, PCBP4, PCDH12, PCDH8, PCNA, PCSK6, PCSK9, PDCD10, PDCD1LG2, PDCD2, PDCD4, PDCD7, PDE3A, PDE4D, PDE6B, PDGFB, PDGFRB, PDIK1L, PDK2, PDP2, PDPK1, PDPN, PDXP, PDZD11, PEX10, PEX13, PF4, PFKFB4, PGGHG, PGLYRP2, PGLYRP4, PGR, PGRMC1, PHACTR4, PHF13, PHKG1, PHOX2A, PHPT1, PHYH, PICK1, PIGF, PIGP, PIK3C2B, PIK3R1, PIK3R6, PIKFYVE, PIM1, PIM2, PIN1, PIP5K1C, PITX2, PKD2, PKDCC, PKIG, PKM, PLA2G10, PLA2G2C, PLA2G3, PLA2G4F, PLA2G6, PLAAT3, PLCB1, PLCB4, PLCD3, PLCE1, PLCG1, PLEKHB1, PLEKHG4, PLEKHJ1, PLEKHM1, PLEKHO1, PLG, PLK1, PLK2, PLK3, PLK4, PLOD1, PLS1, PLSCR5, PLXNA3, PLXNB2, PLXNB3, PMAIP1, PML, PMVK, PNPLA8, PODXL, POLD1, POLL, POLR2F, POLR2G, POLR2H, POLR2J, POMT2, PON1, POPDC1, POR, POU2F3, POU4F1, POU4F2, PPARA, PPARD, PPARG, PPARGC1A, PPARGC1B, PPAT, PPBP, PPFIA2, PPIE, PPM1K, PPP1R10, PPP1R16B, PPP1R3E, PPP3CA, PPP3CB, PPP3CC, PRDM1, PRDM16, PRDM7, PRDX1, PRDX2, PRDX3, PRF1, PRG3, PRICKLE1, PRKACB, PRKAG2, PRKAG3, PRKCE, PRKCZ, PRKD1, PRKD2, PRKG1, PRKN, PROX1, PSAT1, PSEN1, PSMA2, PSMA6, PSMB1, PSMB4, PSMB5, PSMB6, PSMB7, PSMC2, PSMC4, PSMD1, PSME4, PSRC1, PTCH1, PTDSS1, PTF1A, PTGER4, PTK2B, PTN, PTPN1, PTPN6, PTPRC, PTPRJ, PTPRN, PTPRS, PTPRT, PTTG1, PYCARD, RAB11B, RAB11FIP5, RAB25, RAB35, RAB3GAP1, RAB4A, RACK1, RAET1L, RAMP3, RAN, RANBP2, RAP1GAP2, RAPGEF3, RARA, RARRES2, RASGRP2, RBBP5, RBBP7, RBCK1, RBL1, RBM24, RBM46, RBM5, RBMY1B, RBPJ, RBPMS2, RCHY1, RDX, RECQL4, RELN, REP15, RETSAT, RFC2, RFFL, RGCC, RGR, RGS4, RGS9, RHOB, RHOQ, RHOT1, RHOT2, RICTOR, RIDA, RIGI, RILPL2, RIMS1, RIOK2, RIOK3, RIPK2, RIPOR2, RNASEH2A, RNF139, RNF157, RNF19B, RNF207, RNF212, RNF220, RNF8, RO60, ROBO1, ROCK2, ROM1, ROMO1, ROPN1B, ROR2, RORA, RP1, RPA2, RPE65, RPL11, RPL13, RPL30, RPL39L, RPL8, RPS24, RPUSD3, RRAGB, RREB1, RRP1B, RTF1, RTKN, RTN4RL1, RUFY3, RUVBL2, RYR1, RYR2, S100A1, S100A12, S100A8, S1PR4, SAA1, SAC3D1, SALL1, SALL3, SALL4, SAMD9, SAR1B, SASH3, SATB2, SCAMP5, SCARA5, SCARF1, SCLT1, SCN10A, SCN11A, SCN1B, SCP2D1, SCX, SDCCAG8, SDK1, SEC16A, SEC24B, SEC31A, SELENOK, SELENOS, SELP, SEMA3D, SEMA3E, SEMA4D, SEMA4G, SEMA6A, SEMA6B, SEMG1, SERBP1, SERP1, SERPINB4, SERPINB7, SERPINI1, SESN2, SESN3, SET, SETD2, SEZ6L, SFN, SFPQ, SFRP1, SGPP2, SGTB, SH2D1B, SH3GL1, SH3GL2, SH3GLB1, SH3RF2, SHH, SHISA6, SHISA7, SHISA8, SHLD2, SHMT1, SHOX2, SIGLEC16, SIM2, SIN3A, SIPA1L1, SIRT1, SIRT2, SIRT4, SIX2, SIX3, SKOR2, SKP1, SLA2, SLAMF1, SLC10A4, SLC11A1, SLC12A3, SLC12A4, SLC12A7, SLC1A4, SLC1A7, SLC24A2, SLC25A1, SLC25A29, SLC25A36, SLC25A39, SLC25A4, SLC27A2, SLC27A4, SLC30A5, SLC30A8, SLC33A1, SLC35H1, SLC38A1, SLC38A4, SLC38A9, SLC40A1, SLC4A8, SLC51B, SLC5A10, SLC67A1, SLC6A3, SLC7A11, SLC8A3, SLC9A1, SLC9B2, SLF2, SLIT2, SLITRK1, SLITRK4, SLITRK6, SLMAP, SLX1B, SMAD2, SMAD4, SMAD6, SMAD7, SMARCC1, SMARCD1, SMO, SMPD2, SMURF1, SMYD1, SNAI1, SNAI2, SNAP47, SNCG, SNRPE, SNX10, SNX16, SNX32, SNX33, SNX4, SOCS1, SOCS4, SOCS5, SOCS7, SOD1, SORBS1, SOX1, SOX10, SOX11, SOX8, SP1, SP5, SPAST, SPEF1, SPEM1, SPINK5, SPINT2, SPRED2, SPRR4, SRC, SRGAP2C, SRI, SRP72, SRPK2, SRPX, SRPX2, SRRT, SRSF1, SRSF6, SRSF9, SSH1, SSH2, SSTR4, ST6GALNAC6, ST8SIA2, STAC3, STAG2, STAR, STAT6, STIL, STING1, STK39, STMN3, STOM, STOX1, STRAP, STRIP1, STRN3, STS, STXBP2, STXBP4, SULF1, SULT1A3, SULT2A1, SUV39H2, SUZ12, SYCP1, SYK, SYMPK, SYNJ1, SYNPO, SYT10, SYT11, SYT5, SYTL4, TAC1, TADA2B, TADA3, TAF7, TANC1, TARBP2, TAS2R13, TAS2R38, TAX1BP3, TBC1D20, TBX1, TBXA2R, TCERG1, TCF21, TCF3, TCHH, TCIRG1, TCP1, TCP11, TENT4A, TENT4B, TERB1, TERF1, TERT, TEX11, TFAP2A, TFDP1, TFG, TFR2, TGFB1, TGFB2, TGFB3, TGFBR1, THBS1, THBS3, THEM4, THOC1, THUMPD3, TICAM1, TIMM17A, TIPE3, TJP1, TLK2, TLR2, TLR4, TLR6, TLR8, TLR9, TLX2, TMED2, TMEFF2, TMEM100, TMEM107, TMEM131L, TMEM43, TMEM64, TMF1, TMOD1, TMOD3, TMSB4X, TNF, TNFAIP1, TNFAIP3, TNFRSF11A, TNFRSF14, TNFRSF21, TNFRSF4, TNFSF4, TNIK, TNNT1, TNR, TOM1L2, TOPORS, TP53, TP53BP1, TP63, TP73, TPR, TRAF2, TRAF6, TRAK1, TRAPPC2L, TRH, TRIM21, TRIM22, TRIM27, TRIM3, TRIM32, TRIM44, TRIM6, TRIO, TRIT1, TRMT44, TRMT6, TRPM8, TSHZ3, TSNARE1, TSNAX, TUBB3, TUBB4A, TUBG1, TWF2, TWIST1, TXK, TXLNG, TYK2, TYROBP, UBA52, UBE2C, UBE2E2, UBE2V1, UBE2V2, UBL5, UFD1, UGGT1, UGT1A1, UGT1A8, UGT2A1, ULBP1, ULBP3, UNC45B, UQCC3, UQCRHL, USH1G, USP1, USP13, USP2, USP20, USP33, USP8, UTS2, VAMP3, VAT1, VAV1, VAV3, VAX1, VEGFA, VGLL2, VIP, VPS18, VPS26C, VPS33A, VPS37B, VTI1A, VTN, WAC, WAPL, WASHC2C, WBP2, WDPCP, WDTC1, WFDC3, WHRN, WIPF1, WIPF2, WIPI1, WIPI2, WNK2, WNK4, WNT10B, WNT2B, WNT4, WNT5A, WNT8A, WRAP53, WWOX, WWTR1, XCL1, XDH, XRN1, XYLT2, YAP1, YBX3, YJU2, YOD1, YWHAG, YY1, ZBTB7A, ZC3H12A, ZC3H3, ZDHHC11, ZFAND5, ZFP36L1, ZMYND11, ZNF16, ZNF207, ZNF268, ZNF473, ZNF675, ZNF683, ZNHIT1, ZP1, ZP3, ZPBP2
Column: bt-30-1-98-supple2.xlsx-GO_BP-Unnamed_43

Genes (1830): AACS, AAK1, ABCA12, ABCA3, ABCC8, ABCD1, ABCG4, ABHD2, ABHD5, ABL1, ABR, ABRAXAS2, ACAA2, ACACB, ACADL, ACAP3, ACAT1, ACBD6, ACD, ACE, ACKR3, ACKR4, ACO1, ACSBG1, ACSL3, ACSL4, ACSL6, ACTB, ACTG1, ACTN3, ACVR1, ACVR1B, ACVR2A, ACVRL1, ADAM15, ADAM22, ADAM28, ADAM8, ADAMTS3, ADAMTS5, ADAMTS8, ADARB1, ADCY1, ADCY3, ADCY5, ADCY7, ADCYAP1, ADCYAP1R1, ADGRB3, ADGRF5, ADGRG1, ADH1B, ADH4, ADH5, ADH6, ADIPOQ, ADM, ADNP, ADORA1, ADORA2A, ADRA1B, ADRA2A, ADRA2B, ADRB2, ADRM1, ADSL, ADTRP, AFG3L2, AGO2, AGPAT2, AGT, AGTR1, AGTR2, AHCTF1, AICDA, AIF1, AIFM1, AIM2, AKAP13, AKAP5, AKAP6, AKAP8, AKAP8L, AKIRIN1, AKR1B1, AKT1, AKT2, AKTIP, ALCAM, ALDH1A3, ALDH2, ALK, ALKBH4, ALOX12, ALOX12B, ALOX15B, ALOX5AP, AMACR, AMELY, AMH, ANAPC11, ANG, ANGPT1, ANKH, ANKS1A, ANXA1, ANXA2, AOC1, AP1AR, AP1B1, AP2M1, AP3B1, AP3D1, AP3S1, APC, APC2, APLN, APLNR, APOA1, APOA2, APOA4, APOBEC3C, APOC1, APOC3, APP, AQP1, AQP8, ARAP1, ARC, ARF1, ARF4, ARF6, ARFGEF1, ARG2, ARHGAP33, ARHGAP35, ARHGEF16, ARHGEF2, ARHGEF7, ARID3A, ARIH2, ARL13B, ARNT, ARPC5L, ARRB2, ARSB, ARSG, ARV1, ASAH1, ASAP1, ASB17, ASB2, ASCL1, ASCL2, ASH1L, ASIC2, ASIC3, ASL, ASPH, ASPM, ATF2, ATF5, ATG7, ATL3, ATP1A2, ATP1B1, ATP1B2, ATP2A3, ATP5F1D, ATP5PF, ATP6V0C, ATP6V1B1, ATP6V1C2, ATP6V1E1, ATP6V1F, ATP8A1, ATP8A2, ATR, ATRAID, ATXN1L, AVIL, AVPR1A, AVPR2, AXIN2, AXL, AZU1, B2M, B3GALT6, B3GLCT, B3GNT8, B4GALT1, B4GAT1, BACE1, BAD, BAG3, BAIAP2, BAIAP3, BAMBI, BATF2, BAX, BBS10, BBS4, BBS5, BBS7, BCAS3, BCL2, BCL6, BCL9L, BDNF, BHMT, BIN1, BIRC6, BMAL1, BMP1, BMP10, BMP2, BMP4, BMP7, BMPER, BMPR1A, BNIP3L, BOK, BPNT2, BRAF, BRCA1, BRCA2, BRD7, BRD8, BRMS1, BTC, C1QTNF1, C1QTNF12, C1QTNF2, C1QTNF5, C2CD5, C3AR1, C4BPA, CA1, CACNB1, CACNG2, CACNG3, CACNG7, CACTIN, CADM1, CADM4, CALM2, CALR, CAMK2B, CAMK2D, CAMKK2, CARD10, CARM1, CARTPT, CASC3, CASP3, CASQ2, CATSPER2, CATSPER4, CATSPERD, CAV1, CAV3, CBL, CBLN1, CCDC14, CCDC47, CCDC66, CCDC85B, CCK, CCL14, CCL23, CCL26, CCL3, CCL3L3, CCL8, CCN2, CCN3, CCNB1IP1, CCNE2, CCNT1, CCR1, CCR4, CCT3, CCT5, CCT8, CD1C, CD2, CD244, CD274, CD28, CD300A, CD320, CD36, CD3E, CD44, CD55, CD6, CD74, CD84, CDADC1, CDC37, CDC42, CDC42EP1, CDC42EP4, CDC50B, CDC73, CDCA5, CDH1, CDH24, CDK5, CDK7, CDK9, CDKN1B, CDKN3, CDO1, CDT1, CDX1, CDX2, CEACAM1, CEBPA, CEBPD, CELA1, CELF2, CELF3, CEP290, CEP97, CETN2, CETP, CFDP1, CFHR4, CFLAR, CFTR, CHCHD6, CHD7, CHEK1, CHM, CHMP3, CHMP4A, CHMP4B, CHP1, CHP2, CHRM5, CHRNA1, CHRNA3, CHRNA5, CHRNB3, CHST11, CHST8, CIART, CIB1, CIDEA, CISH, CITED1, CKAP2, CKB, CLASP1, CLASP2, CLC, CLDN16, CLDN18, CLDN4, CLDN5, CLEC16A, CLEC4E, CLEC4G, CLIC2, CLN3, CLN5, CLN8, CLRN1, CLSTN1, CLYBL, CMA1, CNGB1, CNIH2, CNOT12, CNOT6, CNOT7, CNR1, CNTF, CNTNAP2, COA3, COA8, COL14A1, COL27A1, COL3A1, COL5A1, COL7A1, COL8A2, COL9A2, COLQ, COMP, CORIN, CORO1A, COX7B2, CPAP, CPEB3, CPLX2, CPNE9, CPOX, CPS1, CPT2, CR1, CREB3L1, CREB3L3, CREBBP, CRHR1, CRK, CRKL, CRLF3, CRNKL1, CRTAM, CRX, CRY1, CRYAB, CRYGA, CSF1R, CSF2, CSF3, CSF3R, CSGALNACT1, CSH2, CSK, CSNK1A1, CSNK1E, CSNK2A2, CSPG5, CST4, CST6, CSTF2T, CTBP2, CTCFL, CTDNEP1, CTHRC1, CTNNA1, CTNNA2, CTNNB1, CTNND1, CTNS, CTSZ, CUL3, CUL4A, CUX2, CX3CR1, CXADR, CXCL10, CXCL13, CXCR2, CYBA, CYBB, CYLD, CYP11A1, CYP11B1, CYP19A1, CYP1A1, CYP1B1, CYP27B1, CYP2C9, CYP2E1, CYP2J2, CYP2R1, CYP4F2, DAB1, DAB2IP, DAO, DAPK2, DARS1, DAZ2, DCLK2, DCSTAMP, DDAH1, DDB1, DDB2, DDRGK1, DDX17, DDX20, DDX39B, DDX3X, DDX5, DDX6, DEFA1B, DEFA6, DEFB103B, DEFB127, DERL2, DERL3, DGAT2, DGUOK, DHX29, DHX33, DHX36, DHX58, DIAPH1, DIAPH2, DKC1, DKK1, DKK2, DLC1, DLD, DLG1, DLG2, DLG4, DLX1, DMC1, DMD, DMPK, DMRT2, DMTN, DNA2, DNAI2, DNAJA1, DNAJA2, DNAJC13, DNAJC30, DNASE1L2, DNMT3L, DOC2B, DOCK1, DOCK5, DRD1, DRD2, DRD3, DRD4, DRD5, DSE, DSTYK, DUOX1, DUSP10, DUSP14, DUSP19, DUSP23, DUSP9, DVL1, DYNC1H1, DYNC1I2, DYNLL1, DYNLRB2, E2F1, ECT2, EDA, EDN1, EDN2, EDNRA, EDNRB, EEF2K, EFCAB7, EFNA1, EFNA4, EFNB2, EGFR, EGR1, EHD1, EHMT1, EHMT2, EIF2AK1, EIF2AK2, EIF2AK3, EIF4E, EIF6, ELAPOR1, ELF1, ELOVL5, ELP6, EME1, EML2, EMX2, ENPP1, ENPP2, ENPP4, ENSA, ENTPD2, ENTPD5, ENTR1, EP300, EP400, EPHA10, EPHA2, EPHA4, EPHA5, EPHA7, EPHB1, EPHB2, EPM2A, EPN1, EPOR, EPS8L2, EPX, ERBB2, ERBB4, ERC2, ERCC2, ERCC4, ERI3, ERLIN2, ERN1, ERRFI1, ESR1, ESRRB, ETFBKMT, EVI5L, EXOC6, EXOSC3, EXOSC6, EYA3, EYA4, EZR, F2R, F2RL1, FABP1, FABP3, FADD, FAM107A, FAM170B, FAM20C, FANCA, FARSA, FASLG, FAT1, FBL, FBLN2, FBP1, FBXL5, FBXL7, FBXO22, FBXO32, FBXO41, FBXO9, FBXW7, FCER1G, FCGR2B, FCHSD1, FCN1, FCRL3, FDX1, FERMT1, FES, FGB, FGF10, FGF13, FGF23, FGF5, FGF8, FGF9, FGFR1, FGFR2, FGFR3, FGR, FH, FHL1, FHL2, FHOD1, FIGN, FKBP10, FKBP1B, FLCN, FLOT1, FLVCR1, FMR1, FOLR1, FOLR2, FOSL1, FOXC1, FOXF1, FOXG1, FOXJ1, FOXM1, FOXN3, FOXO1, FOXO3, FOXO4, FOXP2, FOXP3, FPR2, FRS3, FSCN1, FSCN2, FST, FURIN, FUT7, FUT8, FXYD2, FYN, G6PC1, GAB1, GABARAPL2, GABBR2, GABRE, GABRG2, GABRR2, GADD45A, GALNT11, GAPDH, GAPT, GAS2L1, GAS6, GATA2, GATA3, GATA5, GBA1, GBP5, GCDH, GCG, GCGR, GCH1, GCK, GDF2, GDF7, GDPD5, GET4, GGA3, GGN, GHRL, GHSR, GIGYF2, GIP, GIPC1, GJA1, GJB2, GK5, GLI3, GLRA1, GLRX2, GLRX3, GLS, GLTP, GLTPD2, GLUL, GNAI3, GNAT1, GNB3, GNL3L, GPAT2, GPC1, GPC3, GPER1, GPI, GPLD1, GPR18, GPR183, GPR27, GPR3, GPR68, GPR83, GPS2, GPX1, GPX3, GRB2, GREM1, GRHL2, GRIK2, GRIK4, GRIN1, GRIN2A, GRM6, GRP, GRSF1, GSDMD, GSK3A, GSK3B, GSN, GSTM2, GSTM3, GSTO1, GTF2H5, GTF3C3, GUCY1A1, H1-3, H1-5, H1-7, H2BC5, H3-3A, H3C14, H4C1, H4C12, H4C14, H4C16, H4C6, HAO1, HAP1, HBA2, HBEGF, HCK, HCLS1, HCRT, HDAC1, HDAC2, HDC, HECW1, HES1, HES2, HES5, HEXIM1, HEY2, HFE, HHEX, HHLA2, HIF1A, HIGD1A, HIP1R, HIPK2, HLA-A, HLA-C, HLA-E, HLA-F, HLCS, HLX, HMGB1, HMGB4, HMGN1, HMHB1, HMOX1, HMX3, HNF1B, HNRNPA1, HNRNPC, HNRNPD, HNRNPU, HORMAD2, HOXA11, HOXA5, HOXB3, HOXB7, HOXC9, HPCA, HPD, HPGDS, HPS4, HPX, HRC, HSD11B2, HSD17B8, HSP90AA1, HSP90AB1, HSPA1A, HSPA5, HSPB8, HSPD1, HTD2, HTR2A, HTRA4, HUS1B, HYAL2, HYCC1, ICAM1, ID1, ID2, IDO1, IFI16, IFIT1, IFITM3, IFNA10, IFNA14, IFNA2, IFNB1, IFNG, IFNL1, IFNL3, IFT52, IFT54, IGF1, IGF2, IGF2BP2, IGFBP2, IGFBP4, IGFBP5, IGSF1, IKBKB, IKZF1, IL10, IL12A, IL12B, IL13, IL17F, IL18, IL19, IL1B, IL2, IL20RB, IL24, IL33, IL4, IL4R, IL6, IL6R, IL6ST, IL7R, ILK, IMPDH2, ING2, INHBA, INHBB, INPP5F, INPP5K, INS, INSM1, INSR, INTS7, INTS9, IPO7, IQGAP1, IRAG2, IRAK3, IRF4, IRF9, IRS1, ISYNA1, ITGA2, ITGA3, ITGA7, ITGB1, ITGB1BP1, ITLN1, ITPR2, JAK2, JAK3, JMY, JPH2, JUN, JUNB, JUP, KANK2, KANK3, KAT2A, KAT5, KCNA2, KCNA5, KCNAB1, KCNC2, KCND3, KCNE4, KCNE5, KCNJ10, KCNJ13, KCNJ5, KCNJ8, KCNK2, KCNMB1, KCNQ1, KDELR3, KDM1A, KDM3A, KDM4A, KDM5B, KIF11, KIF17, KIF26A, KIF27, KIF2A, KIF5B, KIT, KITLG, KLF15, KLF4, KLHL40, KMT2E, KMT5A, KNDC1, KRT14, KRT25, KRT4, KRT6A, LACRT, LAMA1, LAMC1, LAMTOR1, LARP4, LCK, LDB1, LDHA, LDLR, LEF1, LEP, LGALS9, LGR5, LHX1, LHX2, LHX5, LHX8, LILRA5, LILRB1, LILRB2, LILRB3, LILRB4, LIMS1, LMAN1, LMAN1L, LMNA, LMOD1, LPAR1, LPAR2, LPCAT2, LPL, LRAT, LRGUK, LRP1, LRP4, LRP6, LRRC32, LRRC38, LRRK2, LRRTM1, LTBP1, LY96, M6PR, MACF1, MAD2L2, MADCAM1, MAEL, MAG, MAGEA2, MAGEL2, MAGI2, MALRD1, MAN1C1, MAP1LC3C, MAP3K13, MAP3K5, MAP3K8, MAP4K1, MAP4K4, MAP6D1, MAPK1, MAPK14, MAPK3, MAPK7, MAPK8IP2, MAPKAP1, MAPT, MARK2, MARK3, MAT2B, MAX, MCHR1, MECP2, MED1, MEF2C, MEIKIN, MEIOC, MELK, MELTF, MEOX1, MERTK, MFN1, MFRP, MGAM, MGMT, MIDN, MIF, MIOX, MIS18A, MKI67, MKKS, MKS1, MMP14, MMP3, MMP9, MMRN2, MOAP1, MOB1B, MOGAT1, MPC2, MPP1, MRPL16, MRPL18, MRPS17, MSH6, MSN, MSTN, MSX2, MT-ATP6, MT-CO1, MT-ND2, MT3, MT4, MTA1, MTCL2, MTERF3, MTOR, MTPN, MTSS1, MUC5AC, MVK, MYBPC3, MYC, MYDGF, MYH9, MYL2, MYL6B, MYLIP, MYO3B, MYO7A, MYOC, MYOCD, MYPN, NABP2, NADK2, NAP1L1, NAPEPLD, NBN, NCAPD2, NCAPH2, NCBP1, NDEL1, NDFIP1, NDRG1, NDRG4, NDUFA5, NDUFB9, NDUFS6, NEBL, NECAB1, NECAB2, NEFL, NEK10, NEK6, NELFCD, NES, NET1, NEUROD2, NF1, NF2, NFAT5, NFATC2, NFKBIL1, NHERF1, NIM1K, NKX2-2, NKX3-1, NLGN1, NLGN3, NLRP6, NOCT, NOD1, NOD2, NOS1, NOS3, NOTCH1, NOTCH2NLA, NOX1, NOX4, NPC2, NPM2, NPPA, NPPB, NPPC, NPTN, NPY2R, NPY5R, NQO1, NR3C1, NR4A3, NR5A2, NRK, NRP1, NSMCE2, NSUN4, NT5C, NTF3, NTHL1, NTRK3, NUBP1, NUDT16, NUF2, NUGGC, NUMA1, NUP205, NUP210, NUP54, NUP62, NUP85, NUPR1, OBSL1, OGT, OMA1, ONECUT1, OPA1, OPN1LW, OPRL1, OR2AP1, OR2M5, OR2T34, OR51S1, OR5T1, OSBPL2, OSBPL9, OSR1, OTOP1, OTUD6A, OXT, OXTR, P2RX1, P2RX3, P2RX4, P3H4, PABIR1, PADI2, PADI4, PAGR1, PAK1, PALLD, PAM16, PAN3, PARK7, PARP1, PATZ1, PAX6, PAXIP1, PC, PCDH17, PCGF3, PCID2, PCK1, PCM1, PCP2, PDCD10, PDCD4, PDE7A, PDGFD, PDGFRA, PDIA5, PDK3, PDK4, PDPK1, PDZK1, PECR, PERP, PEX12, PF4, PGAM1, PGF, PGLYRP3, PHAX, PHF13, PHKG2, PHLDB1, PHOX2B, PI4K2B, PIAS3, PIAS4, PIBF1, PID1, PIEZO1, PIF1, PIGH, PIK3C3, PIK3R6, PIN1, PINK1, PINX1, PIP4K2A, PIP5K1C, PITRM1, PKD2, PKIB, PKIG, PLA2G10, PLA2G2D, PLA2G6, PLAAT5, PLCB1, PLCD1, PLCG1, PLCL2, PLCZ1, PLEK, PLGRKT, PLK2, PLK3, PLOD2, PLPPR5, PLTP, PMAIP1, PML, PNLDC1, PNPLA2, PNPT1, POC1A, POGZ, POLH, POLI, POLR1F, POLR2A, POLR2D, POLR2G, POLR2H, POLR2I, POLR2K, POLR3H, POLR3K, POMC, POMZP3, POT1, POU1F1, PPAN, PPARA, PPARD, PPARG, PPARGC1A, PPAT, PPIH, PPP1R13B, PPP1R13L, PPP1R15A, PPP1R15B, PPP1R1B, PPP1R2B, PPP1R37, PPP1R3F, PPP3CC, PPP3R1, PPP6R1, PPP6R3, PRDM14, PRDX1, PRELID1, PRF1, PRG3, PRKACA, PRKAG2, PRKAG3, PRKAR1A, PRKCE, PRKCG, PRKCZ, PRKD1, PRKD2, PRKN, PRL, PROC, PROKR1, PROX1, PRPS1, PSAPL1, PSMA3, PSMA7, PSMB2, PSMB5, PSMB6, PSMB7, PSMB8, PSMC3, PSMC5, PSMD2, PSMD9, PTBP1, PTCD1, PTCH1, PTEN, PTF1A, PTGER4, PTGS2, PTPA, PTPMT1, PTPN2, PTPN22, PTPN3, PTPRN2, PTPRO, PUM2, PURA, PYCARD, PYCR1, PYGL, RAB10, RAB11A, RAB11FIP2, RAB11FIP3, RAB21, RAB22A, RAB31, RAB38, RAB3A, RAB3D, RAB3GAP1, RAB3GAP2, RAB8A, RAC1, RACGAP1, RACK1, RAD18, RAD21L1, RAET1G, RAF1, RAG1, RALB, RAMP1, RAP1A, RAP2B, RAPGEF2, RARA, RARB, RBCK1, RBL2, RBM15, RBMX, RBMY1J, RCHY1, RDH10, RECQL5, REEP4, REG1A, REG3A, RELL2, REM2, REN, REST, RETN, RFC3, RGCC, RGN, RGS13, RGS14, RGS4, RHNO1, RHO, RHOA, RICTOR, RIOX1, RIPK1, RIPK2, RIPOR2, RNF10, RNF125, RNF144B, RNF168, RNF175, RNF183, RNF217, RNF34, RNF8, ROBO1, ROBO2, ROCK2, RORB, RPA3, RPL12, RPL15, RPL27A, RPL35, RPL9, RPS27, RPS27L, RRAGA, RRS1, RSPO3, RTN4, RTP4, RUFY3, RUNX2, RWDD1, RXFP4, RYR2, S100A13, S100A9, SALL1, SAMM50, SAMTOR, SASH1, SASH3, SAT1, SAV1, SBDS, SCAP, SCARB1, SCARB2, SCGN, SCN2B, SCN5A, SCPEP1, SDE2, SDHA, SEC23B, SEC24A, SEC61A2, SEC62, SEH1L, SELP, SELPLG, SEMA3A, SEMA3E, SEMA4B, SEMA4D, SEMA4F, SEMA5B, SEMG2, SENP1, SERINC3, SERINC5, SERPINA1, SERPINA12, SERPINA3, SETX, SFN, SGCB, SGCZ, SGO1, SGTB, SH2B2, SH2D1A, SH2D1B, SH3GL2, SHANK3, SHARPIN, SHH, SHLD3, SHMT1, SHPRH, SHROOM2, SIGLEC15, SIK2, SIN3A, SIRPA, SIRT1, SIRT2, SIRT3, SIX4, SIX5, SKAP1, SKI, SLC12A1, SLC12A4, SLC1A2, SLC1A5, SLC24A2, SLC24A4, SLC25A10, SLC25A30, SLC25A5, SLC26A5, SLC27A1, SLC27A2, SLC29A4, SLC34A1, SLC39A1, SLC39A10, SLC51B, SLC6A1, SLC6A15, SLC6A4, SLC7A11, SLC8A1, SLC9A1, SLC9C2, SLCO2B1, SLU7, SLX1A, SMAD1, SMAD3, SMAD4, SMAD7, SMARCD1, SMARCD3, SMO, SMPD1, SMPD3, SNAI2, SNRPF, SNW1, SNX19, SOAT1, SOCS1, SOD1, SORL1, SOS1, SOX10, SOX17, SOX4, SOX8, SPAAR, SPART, SPATA13, SPDL1, SPG7, SPHK2, SPINK5, SPRED1, SPRR1A, SPTBN1, SPTLC2, SQLE, SRD5A1, SRGAP2C, SRPK3, SRSF2, SRSF5, ST6GALNAC5, ST8SIA3, ST8SIA6, STAC3, STAG1, STAG2, STAM, STAP1, STAT5B, STK39, STMN2, STOM, STPG4, STUB1, STX17, STX1B, STX4, STX7, STXBP1, SULF1, SULT2A1, SUN1, SWAP70, SYBU, SYK, SYNE2, SYNPO2L, SYT1, SYT10, SYT9, TAB1, TACC3, TADA1, TADA3, TAF1, TARS2, TAS1R2, TAS2R10, TBC1D20, TBC1D30, TBP, TBR1, TBX1, TBX2, TBX20, TBXAS1, TCAP, TCF7, TDRD5, TEKT4, TENT2, TERF2IP, TERT, TESC, TESK2, TFAP2A, TFAP2B, TFDP2, TGFB1, TGFB1I1, TGFB2, TGFBR1, TGFBR2, TGFBR3, TGM2, TH, THBS1, THEM4, TIAM1, TIGAR, TIMELESS, TIMP3, TIPRL, TK1, TKFC, TLCD3B, TLE5, TLR3, TLR4, TM9SF4, TMED10, TMEM106B, TMEM126A, TMEM178A, TMEM37, TMEM38B, TMEM65, TMEM87A, TMIE, TMIGD2, TMOD2, TMPRSS2, TMSB4X, TMTC3, TNF, TNFRSF11B, TNFRSF12A, TNFRSF13B, TNFRSF4, TNFSF4, TNFSF9, TNIP1, TNNT2, TNPO2, TNRC6A, TOE1, TOMM20L, TOMM22, TOMM40, TOP1, TOP2A, TP53RK, TP63, TPI1, TPPP2, TPR, TRAF2, TRAF3, TRAF6, TRAK2, TRAPPC4, TREM2, TREX1, TRIB1, TRIM13, TRIM15, TRIM21, TRIM23, TRIM35, TRIM39, TRIM58, TRIM6, TRIM68, TRIM9, TRIOBP, TRIP12, TRIP13, TRMT13, TRPV1, TRPV4, TSPO, TSPYL4, TSR2, TST, TTC7A, TTC7B, TTK, TTPA, TUBB, TUBB4A, TUBB4B, TUBGCP2, TUT7, TWF1, TWSG1, TYROBP, UBB, UBD, UBE2B, UBE2C, UBE2D3, UBE2G1, UBE2J2, UBE2L6, UBE2V2, UBQLN1, UBQLN4, UCHL5, UCK1, UCN, UGCG, UGT1A10, UGT1A7, ULBP2, UNC119, UNC13A, UNC13B, UNC13D, UNC5B, USF3, USP17L23, USP19, USP44, USP46, VAMP7, VAMP8, VANGL2, VASH1, VAV3, VCP, VEGFB, VGF, VIL1, VIM, VKORC1L1, VPS13C, VPS13D, VPS33B, VPS35L, VPS4A, VPS4B, VSIR, WAPL, WASL, WDR24, WDR5, WFDC10A, WNK1, WNK3, WNT1, WNT11, WNT4, WNT5A, WNT9B, WT1, WWP1, XCL1, XDH, XIAP, XKR4, XKR9, XPA, YAP1, YBEY, YES1, YKT6, YME1L1, YTHDF2, YWHAE, YWHAH, ZBTB48, ZBTB49, ZC3H12A, ZC3H8, ZDHHC17, ZDHHC3, ZEB1, ZFP36, ZFP91, ZFPM1, ZFYVE27, ZMYND10, ZNF268, ZNF423, ZNF451, ZNF675
Column: bt-30-1-98-supple2.xlsx-GO_BP-Unnamed_44

Paper: PMC8724844 (part 25 of 138)
